Source: Rummagene, which extracts columns of genes from supplementary tables. Genes are given as human symbols even where the study used another organism, and not in the table's order.

Genes (1981): AAK1, ABCA10, ABCA4, ABCA6, ABCA9, ABCC11, ABCC3, ABCC4, ABCG2, ABCG4, ABI3BP, ABR, ABTB2, ABTB3, ACACB, ACAN, ACBD7, ACER2, ACHE, ACOT11, ACP5, ACSL5, ACSM1, ACSM5, ACTBL2, ACTC1, ACTN2, ADAM12, ADAM22, ADAM33, ADAMTS12, ADAMTS14, ADAMTS18, ADAMTS7, ADAMTS9, ADAMTSL5, ADCY8, ADGRA3, ADGRB3, ADGRE2, ADGRF4, ADGRG2, ADGRL3, ADGRV1, ADH1B, ADIPOQ, ADK, ADM, ADM2, ADORA1, ADRA1B, ADRA2C, AFF2, AGPAT4, AGR2, AGR3, AGT, AGTR1, AHNAK2, AHR, AIF1L, AJAP1, AK1, AK7, AKAP12, AKR1C1, AKR1C2, AKR7A3, ALDH1A1, ALDH1A2, ALDH1A3, ALDH1B1, ALDH3B1, ALK, ALKAL2, ALOX15B, ALOX5, ALPL, AMIGO2, AMOT, AMY1A, ANGPT2, ANGPTL1, ANK2, ANK3, ANKRD29, ANKRD35, ANKRD37, ANKRD53, ANKS1B, ANLN, ANO5, ANTXR1, ANXA1, ANXA8, ANXA8L1, AOX1, APBA1, APLN, APLP1, APOA1, APOBEC3H, APOC1, APOD, APOE, AQP4, AQP5, AQP9, AR, ARC, ARHGAP19, ARHGAP23, ARHGAP24, ARHGAP36, ARHGAP6, ARHGEF38, ARL14, ARL4D, ARMCX3, ARSI, ARSJ, ASF1B, ASGR1, ASPHD1, ASPNAT, ASTN1, ASXL3, ATF3, ATIC, ATP10A, ATP10B, ATP11A, ATP12A, ATP2C2, ATP6V0D2, ATP6V0E2, ATP8B3, ATRNL1, AURKC, AUTS2, AVPR1A, AXIN2, B3GALT2, B3GAT1, B3GNT3, B3GNT7, B3GNT8, B4GALNT2, B4GALNT3, B4GALT6, BAIAP3, BARX1, BASP1, BBC3, BBLN, BCAM, BCAN, BCAT1, BCHE, BCL11A, BCL11B, BCL2, BCL2L1, BCO2, BDKRB2, BEST4, BEX1, BHLHE40, BHLHE41, BICDL2, BID, BIRC7, BLK, BLNK, BMAL1, BMAL2, BMERB1, BMP1, BMP2, BMP8A, BMP8B, BMPER, BMX, BNC1, BNIPL, BRIP1, BRSK1, BRSK2, BTLA, BUB1B, C10orf67, C10orf95, C12orf76, C15orf62, C16orf46, C16orf54, C16orf86, C17orf107, C19orf33, C1QL1, C1QL4, C1QTNF12, C1QTNF2, C1QTNF6, C1QTNF7, C1S, C1orf115, C1orf116, C1orf216, C1orf226, C2CD4A, C2CD4B, C2orf81, C3, C3orf52, C7, CA11, CA12, CA13, CA2, CA4, CA7, CA8, CABYR, CACNA1C, CACNA1D, CACNA1E, CACNA1H, CACNA2D1, CACNA2D2, CACNB1, CACNG4, CALB2, CALCA, CALCB, CALML3, CAMK1D, CAMK2N1, CAMK2N2, CAPN12, CAPN3, CAPN6, CAPN8, CAPSL, CARD9, CARMIL2, CARNS1, CASZ1, CATSPER1, CATSPER2, CAVIN2, CBARP, CBLC, CBLN1, CBLN4, CBR3, CBX2, CC2D2B, CCDC110, CCDC13, CCDC141, CCDC146, CCDC148, CCDC154, CCDC78, CCDC85A, CCDC87, CCL13, CCL17, CCL18, CCL19, CCL20, CCL21, CCL22, CCN1, CCN2, CCN4, CCN5, CCNA1, CCND1, CCND2, CCNE2, CCNI2, CCNP, CCR1, CCR10, CD109, CD164L2, CD177, CD1A, CD1E, CD207, CD300LF, CD300LG, CD33, CD44, CD55, CD58, CD70, CDA, CDC42EP1, CDC42EP2, CDC42EP3, CDC42EP5, CDC45, CDC6, CDH11, CDH13, CDH16, CDH2, CDH22, CDH24, CDH3, CDH4, CDH6, CDHR3, CDKL1, CDKN2A, CDKN2B, CDON, CDSN, CDT1, CEACAM6, CECR2, CELF4, CEMIP, CENPK, CES1, CFAP126, CFAP206, CFAP221, CFAP45, CFAP90, CFB, CFD, CFI, CGNL1, CH25H, CHAF1B, CHGA, CHGB, CHI3L1, CHIA, CHIT1, CHL1, CHPT1, CHRDL1, CHRNA4, CHST11, CHST2, CHST6, CIART, CIMAP1C, CIT, CITED1, CITED2, CKB, CKLF, CKS2, CLCA2, CLCNKA, CLCNKB, CLDN1, CLDN10, CLDN11, CLDN16, CLDN2, CLDN9, CLEC12A, CLEC5A, CLGN, CLIP3, CLMN, CLSPN, CLSTN2, CLU, CLUL1, CMTM3, CNFN, CNGA1, CNIH3, CNMD, CNR1, CNTFR, CNTN1, CNTN3, CNTN5, CNTNAP2, CNTNAP3, COL10A1, COL11A1, COL13A1, COL19A1, COL1A1, COL1A2, COL21A1, COL22A1, COL23A1, COL25A1, COL27A1, COL3A1, COL4A6, COL5A1, COL5A2, COL7A1, COL8A1, COL8A2, COL9A3, COLEC12, COMP, CORIN, CORO2A, CORO2B, COX4I2, COXFA4L3, CPA3, CPAMD8, CPAP, CPM, CPNE4, CPT1C, CPXM1, CR2, CRABP1, CRABP2, CRACD, CRACR2A, CRACR2B, CREB5, CRELD2, CRLF1, CRY2, CRYAB, CRYBG2, CSAG1, CSF2, CSF3, CSGALNACT1, CSMD1, CSMD2, CSPG4, CSPG5, CSRNP1, CST1, CST2, CST4, CST5, CST6, CTH, CTHRC1, CTNND2, CTSC, CTSH, CTSS, CTXN1, CUX2, CUZD1, CWH43, CX3CL1, CXCL1, CXCL12, CXCL14, CXCL16, CXCL17, CXCL2, CXCL5, CXCL8, CXCR5, CYP17A1, CYP1B1, CYP24A1, CYP26B1, CYP2S1, CYP2W1, CYP4B1, CYP7B1, CYSLTR2, CYSRT1, CYTH3, DACH2, DAPK2, DAPL1, DCAF12L1, DCBLD2, DCHS2, DCLK3, DCN, DCST2, DDB2, DDIT4L, DDR2, DDX25, DEFB1, DEPDC1B, DES, DGKI, DHDH, DHRS2, DHRS3, DHRS9, DIAPH3, DIO1, DIO2, DIRAS1, DIRAS2, DIRAS3, DKK1, DLEC1, DLG2, DLG4, DLGAP1, DLGAP3, DLX5, DMBT1, DMBX1, DMD, DMRT1, DNAAF8, DNAH6, DNAH7, DNAJB1, DNAJB4, DNALI1, DNASE1L2, DNM3, DOCK9, DOK6, DOK7, DPP10, DPP4, DPP6, DPRX, DPT, DPY19L1, DPYSL3, DPYSL4, DRAM1, DSC2, DSC3, DTL, DTX4, DUSP1, DUSP4, DUSP5, DUSP6, DYSF, E2F1, E2F7, EBF4, EBI3, ECE1, ECEL1, ECM1, ECT2L, EDA2R, EDARADD, EDIL3, EDN2, EDN3, EEF1A2, EFEMP1, EFHB, EFNB3, EGFL6, EGLN3, EGR1, EGR2, EGR3, EHF, ELAPOR1, ELF3, ELFN1, ELFN2, ELMO1, ELOVL4, ELOVL6, EME1, EMILIN2, EMILIN3, EML6, EMP2, ENC1, ENDOD1, ENO3, ENPP1, ENPP3, ENTPD1, ENTPD2, ENTPD8, ENTREP2, EPHA10, EPHA3, EPHA4, EPHA5, EPHB1, EPHB3, EPHX3, EPHX4, EPOP, EPOR, EPPK1, EPS8, EPYC, ERBB3, ERBB4, ERCC6L, EREG, ERICH3, ERICH5, ERO1B, ERP27, ESM1, ESPN, ESR1, ESRRG, ETHE1, ETNK2, ETV1, ETV4, ETV5, ETV7, EXTL1, EYA2, EYA4, EZH2, F10, F12, F2R, F2RL2, FAAH, FABP3, FABP4, FAHD2A, FAM111B, FAM124A, FAM163A, FAM167A, FAM171A2, FAM171B, FAM178B, FAM180B, FAM181B, FAM20A, FAM234B, FAM24B, FAM3B, FAM3D, FAM43A, FAM89A, FANCI, FAP, FAS, FAT2, FAT4, FBLL1, FBLN1, FBLN2, FBLN5, FBLN7, FBN3, FBXO15, FBXO17, FBXO2, FBXO41, FCER1A, FCGBP, FCGR2A, FCMR, FCN1, FCN3, FCRL1, FCRL3, FCRLB, FER1L6, FERMT1, FGF1, FGF2, FGFBP1, FGFR2, FGFR3, FGL2, FHDC1, FHL1, FHL2, FHOD1, FIBCD1, FIBIN, FJX1, FLNC, FLRT1, FLRT2, FLRT3, FMO1, FMO2, FMO5, FMOD, FN1, FNDC4, FOLH1, FOLR1, FOS, FOSB, FOXA2, FOXF2, FOXI2, FOXJ1, FOXP2, FOXQ1, FRAS1, FRMD3, FRMD5, FRMPD2, FSTL3, FSTL4, FUT2, FUT3, FUT9, FXYD1, FXYD3, FXYD5, FYN, FZD8, G0S2, GABBR2, GABRB2, GABRB3, GABRD, GABRE, GABRG3, GADD45G, GALE, GALNT5, GALNT7, GALNT9, GAP43, GARNL3, GAS1, GAS2L2, GATA5, GATM, GBP1, GBP3, GCGR, GCK, GDF1, GDF10, GDF15, GDF6, GFAP, GFRA1, GGCT, GGT6, GHR, GINS2, GJA3, GJA4, GJB3, GJB4, GJB6, GJC1, GLB1L3, GLDC, GLDN, GLI3, GLIS3, GLP1R, GLRB, GLS2, GLT1D1, GLT8D2, GLUL, GNA14, GNAL, GNLY, GOLGA7B, GOLGA8A, GOLT1A, GP1BA, GPC3, GPD1, GPM6A, GPM6B, GPR132, GPR135, GPR137C, GPR161, GPR162, GPR183, GPR37, GPR4, GPR55, GPR83, GPR84, GPR85, GPR87, GPRC5B, GPRIN1, GPT, GPX3, GRAMD2A, GRB7, GREB1, GRHL1, GRHL3, GRIA3, GRIK3, GRIK4, GRIN2C, GRM4, GSDMA, GSDMB, GSTM5, GUCY1A2, GUCY1B1, H2AC25, HACD1, HAGHL, HAND2, HAP1, HAPLN1, HAS3, HBA1, HBA2, HBB, HCN2, HCN4, HDAC4, HDAC9, HELLS, HES2, HES4, HES6, HEY2, HFM1, HGD, HGF, HHIPL2, HIF3A, HIGD1B, HK3, HKDC1, HLA-DQB2, HLA-G, HLF, HMGA2, HMOX1, HOXB6, HOXD1, HP, HPCAL4, HPGDS, HPN, HPSE, HRH1, HRK, HROB, HS6ST2, HS6ST3, HSD11B2, HSPA1A, HSPA1B, HSPA6, HSPB6, HSPB8, HTRA3, HYOU1, ICAM1, ICAM4, ICAM5, ICOS, ID3, ID4, IER2, IER5L, IFIT2, IFNE, IFT70A, IFTAP, IGF2BP2, IGF2BP3, IGFBP2, IGFBP3, IGFBP5, IGFBP6, IGFBPL1, IGFL2, IGSF1, IGSF10, IGSF21, IGSF3, IGSF6, IGSF9, IGSF9B, IKZF2, IL17RD, IL18, IL18R1, IL1R2, IL1RAP, IL1RN, IL20RA, IL23A, IL33, IL6, IL7R, IMPA2, INAVA, INF2, INHBA, INHBB, INMT, INSR, INSYN1, IP6K3, IPCEF1, IQCN, IQGAP2, IQGAP3, IQSEC3, IRAK2, IRF5, IRF8, IRS1, IRS4, IRX2, IRX6, ISYNA1, ITGA11, ITGA2, ITGA2B, ITGA3, ITGA8, ITGB4, ITGB6, ITK, ITPKA, ITPR1, IVL, IYD, JAG2, JPH1, JPH3, JUN, JUND, KATNAL2, KBTBD11, KBTBD7, KCNA1, KCNH1, KCNIP3, KCNIP4, KCNJ13, KCNJ2, KCNK15, KCNK16, KCNK2, KCNN4, KCNQ1, KCNQ3, KCNS3, KCNV1, KCP, KCTD16, KCTD8, KDELR3, KHDRBS2, KIAA0408, KIAA1614, KIF12, KIF19, KIF20A, KIF23, KIF4A, KIT, KL, KLC3, KLF15, KLF2, KLF4, KLF6, KLHDC7B, KLHDC8A, KLHL30, KLHL31, KLHL4, KLK1, KLK10, KLK11, KLK12, KLK13, KLK2, KLK3, KLK5, KLK6, KLK7, KNTC1, KRT13, KRT14, KRT15, KRT16, KRT17, KRT19, KRT222, KRT27, KRT5, KRT6A, KRT6B, KRT78, KRT80, KRT83, KY, L3MBTL4, LAD1, LAMA2, LAMB3, LAMC2, LAMP3, LAYN, LCN10, LCN2, LCN6, LDHD, LDLRAD3, LEMD1, LGALS1, LGALS3, LGI3, LGI4, LHX2, LIFR, LILRA2, LILRA6, LIMS3, LINGO1, LINGO2, LIPH, LMO3, LMOD1, LMX1B, LONRF2, LONRF3, LOX, LOXL2, LOXL4, LPAR1, LPAR5, LPL, LRATD1, LRG1, LRIG1, LRP1B, LRP2, LRP4, LRRC17, LRRC2, LRRC4, LRRC4C, LRRC7, LRRIQ1, LRRK2, LRRN4CL, LTBP1, LTBP4, LTF, LY6E, LY6G6C, LY9, LYPD1, LYVE1, LZTS1, MACC1, MACF1, MACROD2, MAD2L2, MAFB, MAG, MAGEL2, MALL, MAMDC2, MAMLD1, MAN1A1, MANEAL, MAOB, MAP1LC3A, MAP1LC3C, MAP2, MAP3K1, MAP3K6, MAP7D2, MAPK4, MAPK8IP2, MARCO, MASP1, MATN2, MATN3, MBOAT2, MCEMP1, MCF2L2, MCM10, MCOLN3, MCTP2, MCUB, MDFI, MDK, ME3, MECOM, MED13, MEGF11, MEGF9, MELK, MELTF, MEOX2, MET, MEX3A, MFAP2, MFAP4, MFAP5, MFGE8, MGAT3, MICAL2, MINDY1, MIOX, MKX, MLF1, MLLT1, MLLT11, MLXIPL, MMP1, MMP11, MMP12, MMP13, MMP16, MMP7, MMRN1, MND1, MOCOS, MPL, MPPED2, MPZL2, MRC2, MREG, MRGPRF, MRO, MS4A1, MS4A14, MSI1, MSLN, MST1R, MT1A, MT1F, MT1M, MTCH1, MTHFD1L, MTMR11, MTMR7, MTUS1, MUC1, MUC16, MUC20, MUC21, MUC4, MVP, MXRA8, MYADM, MYBPC1, MYBPH, MYCN, MYEF2, MYH10, MYH11, MYO1G, MYO3A, MYO3B, MYOC, MYOM3, N4BP2, NAB2, NALF1, NANOS3, NAPSA, NBEAL1, NCAM1, NCS1, NDP, NDRG2, NECAB1, NECTIN4, NELL2, NETO1, NEXMIF, NFAM1, NFATC1, NFATC2, NFE2L3, NGEF, NGFR, NHLRC4, NHS, NHSL2, NIBAN1, NICOL1, NID1, NIPAL4, NKAIN4, NKD2, NKX6-1, NMNAT3, NMU, NOD1, NOL4, NOS1AP, NOTUM, NOX4, NOX5, NPAS1, NPC2, NPDC1, NPFFR2, NPTX2, NPTXR, NPW, NPY, NR1D1, NR4A1, NR4A3, NRCAM, NRIP1, NRK, NRN1L, NRP2, NRXN3, NT5E, NTM, NTN1, NTNG2, NTRK3, NUAK2, NUDT11, NWD1, NWD2, NXN, NXPH4, OAZ3, OCA2, OCIAD2, ODAD2, ODAM, OGDHL, OGN, OIT3, OLAH, OLFM1, OLR1, OMD, OPCML, OSBPL10, OSBPL6, OSCAR, OSM, OSR1, OSR2, OTOS, OTULINL, OXTR, P2RX5, P2RY10, P2RY6, P4HA2, PAK3, PALM, PALM2AKAP2, PALM3, PAPPA, PAPSS2, PAQR4, PAQR6, PASK, PAX1, PAX2, PAX5, PAX9, PBK, PBX3, PBX4, PC, PCDH10, PCDH17, PCDH20, PCDH8, PCDHA1, PCDHA3, PCDHA4, PCDHA6, PCDHA7, PCDHAC1, PCDHAC2, PCDHB2, PCDHGA11, PCDHGC5, PCLAF, PCLO, PCNX2, PCOLCE2, PCSK1N, PCSK2, PCSK5, PCSK6, PDE10A, PDE11A, PDE1C, PDE4C, PDE5A, PDE9A, PDGFA, PDGFRA, PDLIM3, PDLIM4, PDLIM7, PDZD7, PDZK1IP1, PDZRN4, PEG3, PELI1, PENK, PERM1, PERP, PFKFB2, PGA3, PGF, PGM5, PGR, PHACTR3, PHEX, PHLDA2, PHLDA3, PHLDB2, PHYHIP, PI16, PID1, PIK3R6, PIP5KL1, PIWIL1, PKD1L1, PKDCC, PKHD1L1, PKIB, PKMYT1, PKNOX2, PKP1, PKP2, PLA2G12B, PLA2G2A, PLA2G4F, PLA2G5, PLA2G7, PLA2R1, PLAC9, PLAG1, PLAU, PLAUR, PLB1, PLCD3, PLCH1, PLEKHA4, PLEKHG1, PLEKHG2, PLEKHG4, PLEKHG4B, PLEKHG5, PLEKHH1, PLEKHN1, PLIN1, PLK2, PLP1, PLP2, PLPP2, PLPP4, PLSCR4, PLXDC1, PLXNA4, PLXNC1, PLXND1, PMAIP1, PMEPA1, PNMT, PNP, PNPLA5, PODN, PODNL1, POLE2, PON2, POPDC3, POSTN, POU2F3, PPARGC1A, PPBP, PPFIA4, PPM1L, PPM1N, PPP1R15A, PPP1R16B, PPP1R1B, PPP1R1C, PPP2R2C, PRAG1, PRDM1, PRDM16, PRELID3A, PRELP, PREX2, PRICKLE1, PRIMA1, PRKCA, PRKCQ, PRKG1, PRKX, PRLR, PRMT8, PRND, PROC, PROM1, PROS1, PROX1, PRR15, PRR15L, PRR7, PRRT4, PRSS1, PRSS12, PRSS22, PRSS23, PRSS3, PRSS50, PRTG, PSD, PSD2, PSD3, PSG1, PSG8, PSORS1C1, PSTPIP2, PTCH2, PTGDS, PTK6, PTP4A3, PTPN20, PTPRE, PTPRO, PTPRQ, PTPRR, PTPRU, PTX3, PWWP3B, PXDN, PYGO1, QPCT, QRFPR, QSOX1, RAB15, RAB27A, RAB27B, RAB38, RAD23B, RADIL, RADX, RAET1E, RAET1G, RAG1, RAG2, RAMP1, RANBP3L, RAP1GAP, RAPGEF5, RAPGEFL1, RARB, RASD1, RASD2, RASGEF1A, RASGEF1B, RASGRF1, RASGRP2, RASSF6, RASSF9, RBM24, RCAN1, RCC1, RCOR2, RDH12, RDH5, REEP2, RELN, REN, RENBP, RERGL, RET, RGS11, RGS16, RGS4, RHBDL1, RHBDL2, RHOBTB3, RHOV, RIMBP2, RIMKLA, RIMS2, RIMS4, RIN1, RINL, RIPOR3, RLN2, RNF144A, RNF150, RNF183, RNF24, RNF39, RNFT2, ROBO3, ROR1, ROR2, RPS6KA5, RPS6KA6, RRAD, RSPH4A, RSPO1, RSPO3, RSPO4, RTL4, RTN1, RTN2, RTN4R, RUNDC3A, RUNDC3B, RUNX1, RUNX1T1, RUNX2, RUNX3, RXRG, RYR1, RYR2, S100A1, S100A10, S100A11, S100A16, S100A2, S100A4, S100A5, S100A6, S100A9, S100B, SAA1, SAA2, SACK1A, SAMD11, SAMD14, SAMD4A, SAMD5, SATB2, SBF1, SCARA5, SCD, SCEL, SCG2, SCG5, SCGB3A1, SCML2, SCN1B, SCN3A, SCN8A, SCNN1B, SCUBE3, SDC2, SDC3, SDC4, SDK1, SDK2, SDR16C5, SEC14L2, SEL1L3, SELE, SELENBP1, SEMA3D, SEMA3E, SEMA3F, SEMA6B, SERGEF, SERHL2, SERINC2, SERPINA1, SERPINA3, SERPINA5, SERPINB11, SERPINB5, SERPIND1, SESN3, SETBP1, SEZ6L2, SFN, SFRP1, SFTA2, SFTPA1, SFTPA2, SFTPB, SGK2, SGPP2, SH2D4A, SH2D6, SH3RF1, SH3TC2, SHANK2, SHC3, SHC4, SHISA6, SHISA9, SHPRH, SHROOM4, SIGLEC15, SIGLEC6, SIGLEC7, SIGLEC9, SIPA1L2, SKA3, SLC12A2, SLC14A2, SLC16A2, SLC17A7, SLC17A9, SLC18A3, SLC1A1, SLC1A5, SLC22A4, SLC24A3, SLC24A5, SLC25A15, SLC25A25, SLC25A33, SLC25A37, SLC25A42, SLC26A4, SLC26A7, SLC26A8, SLC26A9, SLC27A2, SLC27A6, SLC29A4, SLC2A13, SLC30A2, SLC30A3, SLC30A8, SLC34A2, SLC34A3, SLC35F1, SLC35F2, SLC35F3, SLC38A11, SLC38A4, SLC39A10, SLC39A14, SLC47A1, SLC47A2, SLC4A4, SLC5A2, SLC5A5, SLC5A8, SLC60A1, SLC66A2, SLC6A1, SLC6A14, SLC6A20, SLC7A4, SLC9A5, SLCO1C1, SLCO4A1, SLCO4C1, SLFN13, SLIT1, SLITRK4, SLITRK5, SLITRK6, SLPI, SMAD9, SMIM24, SMOC2, SMR3B, SNAI1, SNAP25, SNCG, SNTA1, SNX22, SNX25, SOD3, SORBS2, SORD, SOSTDC1, SOX11, SOX4, SOX5, SOX8, SPAG5, SPATA13, SPATA18, SPATA9, SPHK1, SPIB, SPINK2, SPINT1, SPIRE2, SPMIP8, SPOCD1, SPOCK1, SPOCK2, SPOCK3, SPON1, SPP1, SPRY1, SPRY4, SPSB1, SPTBN2, SPX, SRCIN1, SREBF1, SRF, SRL, SRPX, SRPX2, SSBP2, SSC4D, SSTR2, SSTR3, SSX1, ST3GAL5, ST6GALNAC5, ST8SIA2, ST8SIA4, STAC, STAM, STARD13, STEAP2, STEAP4, STING1, STK32A, STK32B, STMN2, STOX2, STRA6, STRADB, STX11, STX1B, STXBP5L, SUCNR1, SULT1C4, SULT2B1, SUSD1, SUSD4, SVEP1, SVOPL, SYCE1L, SYN1, SYNC, SYNE1, SYNM, SYP, SYT1, SYT12, SYT2, SYT9, SYTL1, SYTL2, SYTL3, SYTL5, TACSTD2, TAFA2, TAFA5, TAGLN3, TBC1D2, TBC1D4, TBX1, TBX22, TCAP, TCEAL2, TCEAL5, TCERG1L, TCF7L1, TCIM, TCN1, TDO2, TDRD9, TEAD4, TECTA, TEDC2, TEKT2, TENT5B, TENT5C, TESC, TFCP2L1, TFF3, TFPI, TFPI2, TGFA, TGFB1, TGFB2, TGFBI, TGFBR1, TGM1, TGM2, THBS2, THBS4, THRSP, TIAM1, TIAM2, TIMP1, TIMP4, TIPE3, TK1, TLCD1, TLE1, TLE4, TLR2, TM4SF1, TM4SF19, TM4SF4, TMC6, TMC7, TMCC3, TMEM100, TMEM108, TMEM117, TMEM119, TMEM130, TMEM132A, TMEM132C, TMEM132D, TMEM139, TMEM154, TMEM163, TMEM171, TMEM184A, TMEM200A, TMEM215, TMEM220, TMEM26, TMEM41A, TMEM59L, TMEM71, TMEM79, TMEM92, TMEM98, TMOD1, TMPRSS3, TMPRSS4, TMPRSS6, TMSB10, TMT1B, TNC, TNFAIP6, TNFRSF10B, TNFRSF10C, TNFRSF11B, TNFRSF12A, TNFRSF18, TNFRSF21, TNFRSF8, TNFSF11, TNFSF12-TNFSF13, TNFSF15, TNFSF4, TNFSF9, TNIK, TNNI1, TNS1, TNS3, TNXB, TOB1, TOP6BL, TP53INP2, TP63, TPD52L1, TPO, TPPP, TPRG1, TPSAB1, TPSB2, TRAM2, TRAT1, TREM1, TREM2, TRIM14, TRIM22, TRIM29, TRIM36, TRIM46, TRIM47, TRIM54, TRIM58, TRIM63, TRNP1, TRPC4, TRPC5, TRPM3, TRPM5, TSC22D1, TSC22D3, TSPAN11, TSPAN2, TSPAN5, TSPAN8, TSPOAP1, TTC39A, TTC39B, TTK, TTN, TTYH2, TUB, TUBA8, TUBB3, TUSC3, TYMS, TYRO3, UBE2QL1, UBE2T, UCN, UGT3A2, UGT8, UHRF1, ULBP1, ULBP2, UNC13C, UNC5B, UNC5CL, UNC80, UPK3A, UPP1, USP44, USP49, USP54, UTS2R, VANGL1, VASN, VCAN, VEPH1, VGF, VGLL1, VIT, VPREB3, VSIG1, VSTM2L, VTCN1, VWA5B2, WASF1, WASF3, WDR72, WFS1, WIF1, WNT10A, WNT11, WNT3, WNT5A, WSCD2, WTIP, WWOX, XDH, XIRP1, XKRX, XPR1, YPEL4, ZBED3, ZBTB16, ZCCHC12, ZFP36, ZFP36L1, ZFP36L2, ZFPM2, ZFR2, ZMAT3, ZMAT4, ZNF367, ZNF469, ZNF536, ZNF560, ZNF804B, ZNF831, ZNF883
Column: 41598_2017_1957_MOESM2_ESM.xls-S2-DE_mRNAs_between_paired_Normal_and_PTC_log2_fold_change_1_or_-1_adj_p-value_0_05
Caption: Fig. 1A, being 71 lncRNAs upregulated and 384 lncRNAs downregulated in PTC (Supplemental Table **S1**)  Supplemental datasets

Genes (903): ABCC11, ABCC8, ABTB2, ABTB3, ACACB, ACHE, ACOT11, ACTA1, ACTBL2, ACTC1, ACTN2, ADAM12, ADAM22, ADAMTS14, ADAMTS3, ADAMTS5, ADCY1, ADCY8, ADD2, ADGRF4, ADGRL3, ADGRV1, ADM2, AGTR1, AHNAK2, AJAP1, AKAP19, AKAP3, AKR1B10, AKR1C1, AKR1C2, AKR1C3, AKR7A3, ALB, ALDH1L1, ALDH2, ALDH3A1, ALDH4A1, ALK, ALOX15B, ALOX5, ANK2, ANKRD9, ANKS1B, ANO2, ANO3, ANXA8L1, AOX1, APBA2, APLN, APOA1, AQP4, AQP7, AQP9, AR, AREG, ARHGAP24, ARHGEF37, ARHGEF38, ARMCX3, ARSF, ARSI, ARX, ASGR1, ASPHD1, ASTN1, ASXL3, ATP10B, ATP12A, ATP1A3, ATP1B2, ATP2A1, ATP2C2, ATP6V0E2, ATRNL1, AVPR1A, B3GALT2, B3GNT3, B4GALNT3, BAIAP3, BAMBI, BARX1, BCAN, BCHE, BCO2, BEGAIN, BEND6, BEX1, BFSP1, BICC1, BMAL1, BMAL2, BMP8A, BMP8B, BMX, BNC1, BRSK1, BRSK2, BTBD17, BTNL9, C16orf89, C1QL2, C1QTNF12, C2CD4A, C2CD4B, CA12, CA14, CA2, CA4, CA8, CABCOCO1, CABP7, CACNA1E, CACNA2D2, CACNA2D3, CACNB2, CACNB4, CACNG4, CADPS, CAMK2N1, CAMP, CAPN6, CAPSL, CARTPT, CCDC110, CCDC146, CCDC154, CCL13, CCL17, CCL20, CCN4, CCN5, CCNA1, CD109, CD207, CD27, CD300LG, CD36, CD55, CD70, CDH11, CDH16, CDH4, CDHR3, CDON, CDSN, CDX2, CEACAM6, CEBPA, CECR2, CES3, CETP, CFAP206, CFAP221, CFAP90, CGNL1, CHCHD10, CHGA, CHGB, CHL1, CHRFAM7A, CHRM3, CHRNA4, CHRNA7, CIMAP1C, CKB, CKM, CKMT1B, CKMT2, CLCNKA, CLCNKB, CLDN10, CLDN16, CLMB, CLUL1, CLVS1, CNKSR2, CNTFR, CNTN1, CNTN5, CNTNAP2, CNTNAP3, COL10A1, COL11A1, COL1A1, COL23A1, COL25A1, COL3A1, COL4A6, COL5A1, COL7A1, COL8A2, COL9A3, COLEC11, COMP, CORO2B, COX4I2, COX7A1, CPAP, CPXM1, CRABP1, CRYBG2, CSAG1, CSMD1, CSMD2, CST5, CST6, CTHRC1, CTNND2, CUX2, CWH43, CXCL17, CXCL5, CXXC4, CYP17A1, CYP1B1, CYP26B1, CYP27B1, CYP2S1, CYP46A1, CYSLTR2, CYSRT1, DACT2, DBH, DCLK2, DCLK3, DDIT4L, DEFB1, DES, DGAT2, DGKI, DHRS2, DHRS9, DIO1, DIO2, DIRAS2, DLG2, DLGAP1, DMBX1, DMKN, DNAAF8, DNAH11, DNAI3, DNASE1L3, DOK6, DOK7, DPP6, DPRX, DPY19L2, DSC2, DSC3, DTX4, DUOX2, DUOXA2, DUSP15, DUSP5, DYNC1I1, DYNLRB2, EBF4, EBI3, ECEL1, ECM1, EDA, EDN2, EDN3, EEF1A2, EFHC2, EGF, EHF, ELAPOR1, ELF3, ELFN2, ELMO1, EMID1, ENDOU, ENO3, ENPP3, ENTPD2, ENTREP2, EPHA10, EPHA5, EPHB3, EPHX3, EPPK1, EPYC, ERBB3, ERBB4, EREG, ERO1B, ESM1, ESPN, ETV2, F5, FA2H, FABP4, FAIM2, FAM107A, FAM124A, FAM163A, FAM167A, FAM171B, FAM180B, FAM181B, FAM234B, FAM3D, FAM81B, FAP, FBXO15, FCGBP, FCHO1, FER1L6, FERMT1, FGF11, FGF12, FGF17, FHAD1, FHL1, FHOD3, FLRT1, FMN2, FN1, FNDC5, FOXA2, FOXF2, FOXJ1, FOXP2, FOXQ1, FREM2, FRK, FRMD5, FRMPD2, FST, FSTL3, FXYD3, FYB2, GABRB2, GABRB3, GADD45G, GALNT10, GALNT17, GALNT5, GAP43, GAS2L2, GATA5, GCGR, GCK, GCSH, GDF10, GFAP, GGTLC1, GJA3, GJB3, GJB4, GJB6, GLB1L3, GLDC, GLDN, GLIS1, GLT8D2, GNA14, GNAI1, GNAS, GNLY, GNMT, GPAM, GPIHBP1, GPR158, GPR61, GPR87, GPX2, GRB14, GREM2, GRHL3, GRIK4, GRIN2C, GRM4, GRP, GSDMC, GSTM3, H1-2, H4C8, HAP1, HAS1, HCN2, HES2, HFM1, HGD, HHATL, HHIPL2, HIF3A, HKDC1, HLA-G, HLF, HMGCS2, HP, HPCAL4, HPDL, HS6ST3, HSD11B2, HSF4, HSPB7, HSPB8, IFTAP, IGDCC3, IGDCC4, IGF2, IGF2BP3, IGFBP3, IGFBPL1, IGFL2, IKZF3, IL1RAP, IL1RN, IL22RA1, IL33R, INAVA, INHA, INHBA, INMT, INSYN1, IP6K3, IPCEF1, IQGAP2, IRS1, IRS4, IRX6, ISM1, ITGA11, ITGA2, ITGB8, ITPR1, IYD, KANK4, KATNAL2, KCNAB1, KCNE3, KCNIP3, KCNJ1, KCNJ10, KCNJ13, KCNK16, KCNK17, KCNK2, KCNK3, KCNN4, KCNQ3, KCP, KCTD8, KHDRBS2, KIF19, KIF1A, KIF5A, KIF5C, KIF6, KIT, KLF15, KLHL3, KLK1, KLK10, KLK2, KLK3, KLK4, KLK6, KLK7, KRT17, KRT19, KRT222, KRT27, KRT5, KRT6A, KRT6B, KRT78, KRT80, KY, L1CAM, LAMA3, LAMB3, LAMC3, LCN2, LCN6, LDHD, LDLR, LEKR1, LGI2, LGI3, LHFPL1, LIFR, LIN7A, LINGO2, LIPC, LIPG, LIPH, LIPI, LMOD1, LMX1B, LOX, LRFN1, LRP1B, LRP2, LRRC15, LRRC39, LRRC7, LRRIQ3, LRRN2, LRRTM1, LY6G6C, MACC1, MAGEL2, MAMLD1, MAOB, MAP1LC3C, MAP2K6, MAPK4, MAPT, MARCO, MASP1, MAT1A, MATN1, MATN2, MCEMP1, MCRIP2, ME1, MELTF, MET, MFAP3L, MFSD2A, MGAT3, MICAL2, MIOX, MMEL1, MMP11, MMP13, MMP15, MMP16, MPPED2, MRO, MSI1, MSMP, MT1E, MT1F, MT1G, MT1H, MT1M, MT1X, MT3, MTUS2, MUC1, MUC16, MUC21, MXRA8, MYBPC1, MYBPH, MYCN, MYH2, MYH3, MYH7, MYL1, MYL2, MYOC, MYT1, NALF1, NALF2, NCAM1, NDP, NEB, NECAB1, NECTIN4, NEFH, NEFL, NEGR1, NETO1, NETO2, NEXMIF, NGEF, NGFR, NOD1, NOL4, NOTUM, NOVA1, NOX5, NPR3, NPY, NQO1, NRAP, NRSN1, NRXN2, NRXN3, NTRK1, NUPR1, NWD1, NWD2, NXPH4, OCA2, ODAD3, ODAM, OGDHL, OLFM2, OPCML, OR2W3, OSBPL6, OSGIN1, OTOS, PAIP2B, PALM, PALM2AKAP2, PAPPA, PASK, PAX1, PAX2, PBX3, PBX4, PCDH9, PCDHAC2, PCP4L1, PCSK6, PDE11A, PDE5A, PDE8B, PDLIM4, PEBP4, PENK, PFKFB2, PGA3, PGAM2, PGCKA1, PGF, PHACTR3, PHEX, PI15, PIR, PIWIL1, PKDCC, PKHD1L1, PKNOX2, PKP2, PLA2G3, PLA2G4F, PLA2R1, PLCD3, PLCD4, PLCH1, PLEKHA6, PLEKHG4B, PLEKHN1, PLP1, PLVAP, PLXNC1, PNPLA5, PODNL1, POPDC1, POPDC3, POSTN, PPARG, PPARGC1A, PPBP, PPL, PPM1L, PPP2R2C, PPY, PREX2, PRG4, PRIMA1, PRKACB, PRKG1, PRND, PROS1, PRR15L, PRRT4, PRSS1, PRTFDC1, PSG1, PSG8, PTGS2, PTH1R, PTPN20, PTPRE, PTPRQ, PTPRU, PVALB, PWWP3B, PYGM, QPRT, QRFPR, QRICH2, RAB27B, RADIL, RAG1, RAG2, RAMP1, RANBP3L, RAP1GAP, RASGEF1B, RASL10B, RASSF6, RBM20, RBM24, RBP5, RBP7, RCAN2, RDH12, RERGL, RET, RGS16, RGS17, RGS4, RIMKLA, RIMS2, RIMS4, RIPOR3, RND2, RNF150, RNF157, RNF212, ROR1, RPRM, RPS6KL1, RSPH6A, RSPO1, RSPO4, RUNX1, RYR2, SACK1A, SALL4, SAMD5, SBSN, SCGB2A1, SCUBE1, SCUBE3, SDF2L1, SDK1, SDK2, SELENOV, SEMA3D, SERPINA1, SERPINA5, SERPINB11, SERPIND1, SFN, SFRP1, SFTPC, SGCD, SGIP1, SH2D6, SH3GL2, SHANK2, SIGLEC6, SIM2, SLC10A4, SLC14A2, SLC15A2, SLC16A2, SLC1A1, SLC1A2, SLC24A3, SLC25A15, SLC26A4, SLC26A7, SLC26A9, SLC27A4, SLC27A6, SLC29A4, SLC2A4, SLC30A3, SLC30A8, SLC34A2, SLC35F1, SLC43A1, SLC44A4, SLC47A2, SLC4A4, SLC5A5, SLC5A7, SLC5A8, SLC6A1, SLC6A14, SLC6A17, SLC6A20, SLIT2, SLITRK5, SMIM24, SMOC1, SMR3B, SNAP91, SNTA1, SOD3, SORBS2, SORCS1, SOSTDC1, SOX3, SPATA4, SPINK5, SPOCD1, SPOCK2, SPON1, SPTBN2, SPX, SRPX2, SSC4D, SSTR3, SSX2, ST3GAL6, ST6GAL1, ST6GALNAC5, STAC, STRA6, STXBP5L, SULT1A2, SUSD5, SYN1, SYNE1, SYNPR, SYPL2, SYT1, SYT12, SYT13, SYT9, SYTL5, TACSTD2, TAFA2, TAGLN3, TBX2, TBX22, TCAF2, TCAP, TCEAL2, TCF7L1, TCN1, TDRD9, TEKT4, TFCP2L1, TFF3, TGFBR1, TGM1, THADA, THBS2, THRSP, THSD7B, TIMP4, TLE6, TLL2, TM4SF4, TMEM132C, TMEM171, TMEM38A, TMEM63C, TMEM92, TMPRSS3, TMPRSS4, TMPRSS6, TMSB15A, TNFRSF11B, TNN, TNNI3K, TPO, TRIM36, TRIM50, TRIM58, TRPC5, TRPM3, TRPM5, TRPV6, TSGA10IP, TSPAN18, TSPAN33, TSPAN8, TTC23L, TTLL7, TUBB1, TUBB3, UGT3A2, UGT8, UNC5D, UNC80, UPK3A, UPK3B, USP2, VAV3, VCAN, VEPH1, VGF, VGLL1, VIPR1, VLDLR, VSIG1, VTCN1, VTN, WASF3, WDR72, WFIKKN1, WIF1, WNK2, WNT10A, WNT11, WNT4, WSCD2, XIRP1, XIRP2, XK, ZMAT4, ZNF469, ZNF536, ZNF804B, ZSCAN1
Column: 41598_2017_1957_MOESM2_ESM.xls-S5-DE_mRNAs_between_WT_and_BRAFV600E_log2_fold_change_1_or_-1_adj_p-value_0_05
Caption: Fig. 1A, being 71 lncRNAs upregulated and 384 lncRNAs downregulated in PTC (Supplemental Table **S1**)  Supplemental datasets

Paper: PMC5431778 (part 1 of 2)
